Gene lists read by software from the paper's tables and supplementary files (Rummagene). Names were converted to human gene symbols, whatever the organism studied; row order is not kept.

Genes (875): ABCE1 ABCF2 ABHD11 ABRACL ACLY ACOT7 ACTN1 ACTR3 ADGRE5 AEN AFG2A AHSA1 AIRIM ALDH18A1 ALOX15B ALYREF AMD1 ANAPC1 ANAPC7 ANKLE1 ANKRD1 ANLN ANXA1 ARHGAP11A ARHGEF39 ARL5A ARL6IP6 ARMC6 ASAP1 ASPM ATAD2 ATAD5 ATIC ATP10A AUNIP AURKA AURKB B3GALT5 BAG1 BCAT1 BIRC3 BIRC5 BLM BLVRA BMP4 BMS1 BRCA2 BRIP1 BRIX1 BTK BUB1 BUB1B BYSL C18orf21 C1QBP C5orf22 C5orf34 C9orf40 CABYR CAD CAVIN3 CCDC137 CCDC150 CCDC163 CCDC167 CCDC86 CCL27 CCM2 CCN1 CCNA2 CCNB2 CCNB3 CCND1 CCND2 CCNE1 CCNE2 CCNF CCNG1 CCT2 CCT3 CCT4 CCT5 CCT6A CCT8 CD38 CDC123 CDC16 CDC20 CDC25A CDC25C CDC34 CDC42EP3 CDC45 CDC6 CDC7 CDCA2 CDCA3 CDCA4 CDCA5 CDCA7L CDCA8 CDK1 CDKN1A CDR2 CDT1 CDV3 CENPA CENPE CENPH CENPI CENPK CENPL CENPM CENPN CENPO CENPP CENPQ CENPU CENPW CEP128 CEP152 CEP55 CEP72 CEP83 CEP89 CFL2 CHAF1A CHAF1B CHEK1 CHORDC1 CHTF18 CIDEC CINP CIP2A CKAP2L CKAP4 CKS2 CLSPN CNOT9 COL9A2 COMMD8 COPS3 CORO1C COTL1 CPAP CRELD2 CRLF3 CS CSE1L CSF2 CSKMT CTBS CTH CTPS1 CTSE CWF19L1 CYC1 CYCS CYRIB DAZAP1 DBF4 DBF4B DBR1 DCK DCLRE1B DCTN6 DCUN1D2 DDIAS DDX1 DDX18 DDX21 DDX27 DDX39A DDX46 DDX47 DDX54 DDX55 DEPDC1 DEPDC1B DGKH DHRS9 DHX15 DHX33 DIAPH3 DIMT1 DLGAP5 DNA2 DNAAF2 DNPH1 DOCK4 DOCK7 DOHH DPH2 DPH3 DPP9 DPYSL3 DSC3 DSCC1 DSG3 DSN1 DTL DUS3L DUT E2F1 E2F4 E2F7 E2F8 EAF2 ECE1 ECE2 ECT2 EDIL3 EDN1 EFCAB10 EFNB2 EFTUD2 EHBP1L1 EHD4 EIF1 EIF1AX EIF2B1 EIF2B3 EIF2S1 EIF3B EIF3J EIF4E EIF4G2 EIF5 ELAC2 ELAVL1 ELL2 ELOC ELOVL4 ELP2 EMC1 EMC6 EMC8 EME1 ENOPH1 EPB41L2 EPHA2 EPHB2 ERCC6L ERI1 ESCO2 ESPL1 EVA1C EXO1 EXOC3L1 EXOSC8 EXOSC9 EZH2 F3 FADS3 FAM177A1 FANCA FANCB FANCD2 FANCI FANCM FAR2 FARSA FASTKD3 FASTKD5 FBL FBXO27 FBXO5 FDPS FEN1 FERMT1 FIRRM FKBP11 FKBP4 FOSL1 FOXM1 FOXRED1 FRMD3 FST FSTL3 FTSJ3 FUS G3BP1 G6PD GADD45GIP1 GALE GAR1 GAS2 GAS2L3 GBP5 GCAT GCH1 GCLC GCLM GEMIN5 GEN1 GFM1 GINS2 GINS4 GJB3 GLIPR1 GLRX2 GLS GMNN GNL2 GNL3 GPAT3 GPATCH4 GPD1L GPD2 GPN2 GPN3 GPR68 GPR87 GPRC5A GPRC5B GPSM2 GRK6 GRWD1 GSPT1 GTSE1 H2AX H2BC11 HASPIN HAUS5 HAUS6 HAUS7 HAUS8 HEATR3 HELLS HK2 HMGA1 HMMR HMOX1 HNRNPAB HPDL HR HRAS HSP90AB1 HSP90B1 HSPA14 HSPA4 HUS1 HYCC1 HYOU1 IDH3A IDI1 IER3 IFRD1 IGF2BP1 IL33R IL7R INCENP INHBA IPO11 IQGAP3 ISG20L2 ITGB1BP1 JCAD JMJD6 JPH1 KCTD14 KCTD9 KIF11 KIF14 KIF15 KIF18A KIF18B KIF20A KIF22 KIF23 KIF2C KIF5B KIF5C KIFC1 KITLG KNL1 KNSTRN KNTC1 KPNA4 KPNB1 KRT80 KTI12 LACTB LARP4 LETM1 LIFR LIG1 LIN9 LIPG LIPT2 LLPH LMO7 LONRF3 LOX LRP8 LRPPRC LRR1 LRRC59 LRRC8C LRRFIP2 LSM5 LYAR MAD2L1 MAFG MAGOHB MANF MAP2 MAP2K3 MAPK6 MAPRE1 MASTL MBLAC2 MCM10 MCM2 MCM3 MCM4 MCM5 MCM6 MCM7 MDFI MDGA1 MED28 MELK MEST METTL1 METTL16 MFSD2A MGARP MID1 MIS18A MIS18BP1 MKI67 MLLT11 MMS22L MND1 MOB4 MPHOSPH10 MPV17L2 MRM1 MRPL3 MRPL32 MRPL35 MRPL39 MRPL46 MRPL51 MRPS11 MRPS12 MRPS23 MRPS26 MRPS28 MSH2 MT-ND1 MT-ND2 MTBP MTFR2 MTHFD1L MTHFD2 MTMR2 MYB MYBBP1A MYBL1 MYBL2 MYC MYO1C MYZAP MZT1 NAA15 NAA25 NAF1 NAP1L4 NAV2 NAV3 NCAPD3 NCAPG NCAPG2 NCAPH NDC1 NDC80 NDNF NDUFAF2 NDUFAF4 NDUFAF7 NEK2 NETO2 NGF NIFK NIN NIP7 NIPA2 NKRF NLE1 NOB1 NOC2L NOC3L NOC4L NOCT NOG NOL10 NOL3 NOL6 NOL7 NOLC1 NOP2 NOP56 NOP58 NOP9 NPTX2 NQO1 NR2C2AP NRG1 NSUN2 NUCLEOLIN NUDC NUDCD1 NUDT1 NUDT19 NUF2 NUFIP1 NUMBL NUP107 NUP155 NUP160 NUP205 NUP35 NUP43 NUP58 NUP85 NUP93 NUSAP1 NXT2 ODC1 OIP5 ORC1 ORC2 ORC4 ORC6 OSBPL11 OSGIN1 OTUD6B P4HA3 PA2G4 PABIR2 PABPC4 PAK1IP1 PALB2 PALLD PAM16 PANX1 PARL PARPBP PC PCNA PCSK6 PDE12 PDHA1 PDSS1 PFDN2 PFDN4 PFKP PHAX PHB1 PHF19 PINX1 PIR PITRM1 PKMYT1 PLA2G3 PLAUR PLK1 PLK2 PLK4 PLXNC1 PMAIP1 PMP22 PMPCA PNO1 POLA1 POLA2 POLD1 POLE POLH POLR1A POLR1B POLR1F POLR1G POLR3A POLR3D POLR3E POLR3F POLR3G POLR3K POP1 POU3F2 PPA1 PPARGC1B PPAT PPID PPIF PPIH PPM1G PPRC1 PRADC1 PRC1 PRDM1 PRDX6 PRELID3B PRIM2 PRMT1 PRPF4 PRR11 PRSS23 PRTFDC1 PSMA5 PSMC3IP PSMD1 PSMD12 PSMD7 PTGER2 PTGR1 PTRH2 PUM3 PVR PWP1 RAB31 RABGGTB RACGAP1 RAD1 RAD18 RAD51 RAD51AP1 RAD54B RAD54L RALA RAN RANBP1 RANGAP1 RAP1GDS1 RAP2B RASSF1 RASSF7 RBM28 RBM38 RBM44 RBM8A RCC1 RCL1 RDH13 RECQL RECQL4 RFC3 RFC4 RFC5 RHBDF2 RHOBTB3 RIOK1 RIOK2 RITA1 RMP64 RNASEH2B RNF126 RPA2 RPA3 RPF2 RPL22L1 RPP14 RPP30 RRM1 RRP1B RRP7A RRP8 RRS1 RSL1D1 RSPH6A RTKN2 RTTN RUNX2 RUVBL1 SACK1D SACS SAE1 SASS6 SEMA3C SEPTIN9 SERPINB1 SERPINB5 SERPINB8 SERPINE2 SFN SFXN4 SGO1 SGO2 SHCBP1 SHMT1 SHQ1 SKA3 SLC11A1 SLC19A2 SLC20A1 SLC25A19 SLC25A25 SLC25A32 SLC25A38 SLC25A5 SLC26A6 SLC30A9 SLC37A2 SLC38A5 SLC39A14 SLC7A6 SLCO3A1 SMC1A SMC2 SMC4 SNAI2 SNAP91 SNAPC2 SNRPA SNRPA1 SNRPD1 SNRPF SNX10 SNX25 SOCS2 SPC24 SPC25 SPCS3 SPDL1 SPRYD3 SPSB4 SRM SRRT SRSF1 SRSF2 SRSF3 SRSF7 SSB SSBP1 ST3GAL5 STC1 STIP1 STK17A STK4 STRAP SUPV3L1 SUV39H1 SYNCRIP TACC3 TAF5 TAF9 TBCE TBX2 TCERG1 TCF19 TCOF1 TCP1 TENT5B TERF1 TEX30 TFB2M TFPI2 TGFB2 TGIF2-RAB5IF THAP5 THOC1 THOP1 THUMPD1 THYN1 TICAM1 TICRR TIGAR TIMELESS TIMM10 TIMM17A TIMM50 TIMM8A TIMM8B TIMP3 TINAGL1 TIPIN TK1 TM4SF1 TMEM41A TMEM69 TMEM70 TMSB4X TNFAIP3 TNPO1 TOE1 TOMM34 TOMM40 TONSL TOP2A TOPBP1 TP53 TPRKB TPX2 TRA2B TRADD TRAIP TREX2 TRIM35 TRIP13 TRMT11 TRMT6 TRMT61B TROAP TSEN54 TSLIG3A TTC27 TTF2 TTK TTL TTLL12 TUBA4A TUBB TUBB2A TUBB4B TUBB6 TUBG2 TXN TXNL4A TXNRD1 TYMS TYW3 UACA UBA6 UBASH3B UBE2C UBE2M UBE2N UBE2S UCHL1 UCK2 UHRF1 UMPS UNG URB1 USB1 USP39 USP45 UTP15 UTP6 UXS1 VARS1 VASH2 VDAC1 VDAC2 VEGFC VIM VRK1 WDHD1 WDR12 WDR3 WDR36 WDR4 WDR43 WDR46 WDR62 WDR74 XRCC2 YRDC YWHAG YWHAH ZDHHC13 ZDHHC23 ZDHHC3 ZDHHC7 ZFAND2A ZMYND19 ZNF367 ZNF593 ZPR1 ZW10 ZWILCH ZWINT
Column: mmc5.xlsx-Table_S4-Unnamed_7
Caption: genes with FPKM >1 in at least one sample. Among ∼2,000 DE genes found (**Table S4**)  Table S4. Differential Expression Results for WT and AVL9- or DENND5A-KD Cells, Related to Figure 4

Genes (472): ABHD17C ABHD2 ACACA ACTG1 ACTN1 ADD2 ADGRG6 AGO2 AGO3 AHNAK AKT3 ALOX15B AMOTL2 ANKRD1 ANKRD33B ANKRD50 ANKRD52 ANO4 ANO6 APBB2 AQR ARHGAP21 ARHGAP23 ARHGAP26 ARHGAP29 ARHGDIA ASAP1 ATF3 ATP11C ATP8B1 BAG3 BAIAP2L1 BDP1 BEND3 BIRC3 BIRC6 BMS1 BRI3BP BTG2 CABYR CAD CAMSAP1 CAMSAP2 CAMTA1 CAPG CAVIN1 CBX5 CCDC80 CCL17 CCL20 CCM2 CCN1 CCNJ CCNYL1 CD109 CDC42EP1 CDC42EP3 CDC42EP5 CDH1 CDH3 CDK5RAP2 CDK6 CDR2L CDV3 CEP170 CEP170B CFL2 CHST11 CHSY1 CKAP5 CLDN1 COL17A1 CORO1C CPNE8 CRLF3 CS CSF1 CSF2 CSK CSRNP1 CTDP1 CYFIP1 DAPK1 DCLK1 DDIT4 DDX51 DDX60 DENND2C DENND3 DESI1 DGKD DGKH DHCR7 DHRS2 DLAT DNAJC11 DOCK5 DOCK7 DOCK9 DSG2 DSP DUSP10 DUSP5 DYNC1H1 E2F3 E2F4 EDN1 EEIG2 EFTUD2 EGFLAM EHD2 EIF3A EIF4G1 EIF5B ELAVL1 ELK3 ELL2 ELMO1 EMC1 ENTREP3 EPB41L2 EPHA2 EPRS1 ERAP2 ERC1 ERRFI1 ESM1 ETS1 EXOC6B F2R FA2H FABP3 FADS2 FADS3 FAT1 FDPS FGF21 FHDC1 FHIP1A FLNA FLT1 FOS FOSB FOSL2 FOXC2 FOXP4 FRK FRMD6 FSCN1 GALNT3 GAN GAS1 GATAD2A GCN1 GDI2 GEMIN5 GNL2 GPD2 GPR157 GPRC5B GRK6 HAVCR1 HCFC1 HECW1 HERC6 HES4 HK1 HLCS HNRNPU HSPA4 HSPA5 HSPA9 HYOU1 ICAM1 ICE1 IDO1 IFIH1 IGSF23 IL23A IL7R ILF3 IMPDH1 INSIG1 IRAK1 IRF1 IRF8 ISG20 ITGA3 ITGA6 ITPR2 JADE1 JAG1 JCAD JUN KCNK6 KHSRP KIAA0586 KIF2A KIF3C KIF5C KLC2 KLF6 KLF7 KLHL25 KPNA4 KPNA6 KREMEN1 KRT14 KRT80 KSR2 LAMA3 LAMC2 LANCL1 LARP1 LIF LIFR LIMS2 LMNA LMNB1 LMO7 LONRF1 LOX LOXL2 LPP LRRC20 LRRFIP2 LSG1 LSS LTBP1 LUZP1 MAFG MAP2 MAP3K9 MAP4 MAP7D1 MARCKSL1 MBNL1 MBNL3 MCC MCM3AP MED1 MED22 MICALL1 MID1 MSN MTCL1 MTOR MTPN MX2 MYH9 MYL4 MYO1C MYO5A MYZAP NABP1 NACC2 NAV3 NCS1 NEBL NEDD9 NFKB2 NHSL1 NIN NOC2L NOC3L NOL10 NOL8 NOP14 NOTUM NOX4 NPNT NSD1 NSUN2 NUP50 NUP58 NUP62 NUP98 NXN OAS2 OLFM3 OSBPL11 OSBPL3 P3H1 P4HA2 PAK1 PAK2 PALM2AKAP2 PARP15 PCYT1A PDE4A PDE4B PDE7B PDGFB PDP2 PEA15 PFAS PFKFB3 PIK3C2B PITPNM2 PKP3 PLA2G4A PLAGL2 PLEC PLEKHO1 PLXNA4 PMEPA1 PMP22 POLR3A PPARD PPM1G PPP1R15B PREP PRKCH PRRC1 PRRC2C PSMD12 PSME3 PTBP1 PTGER4 PTP4A2 PTPN11 PUS7L QSER1 RALGPS2 RAP1GDS1 RAPGEF1 RAPGEF5 RBM19 RBM38 RBMS1 RCC2 REL RETSAT REXO4 RHOB RHOBTB3 RHOJ RND1 RND3 RNF145 RNF19B RNF213 RRP12 RSAD2 RTTN S100A14 SAMD4A SAMHD1 SCARB1 SCD SCLT1 SEC24D SEMA7A SERPINE1 SETD7 SGMS2 SH2B3 SH3D19 SH3KBP1 SH3PXD2B SHOX2 SHQ1 SHROOM3 SIX1 SKIL SLAMF9 SLC10A3 SLC10A6 SLC16A1 SLC23A2 SLC25A25 SLC25A41 SLC2A1 SLC2A6 SLC39A14 SLC3A2 SLC45A4 SLC4A7 SLC52A3 SLC6A9 SLC7A1 SLC7A6 SLCO3A1 SLIT2 SMARCA4 SMARCC1 SNAI2 SNAP29 SNAPC5 SNX21 SOS1 SPTAN1 SPTBN1 SRGAP1 ST3GAL1 ST6GALNAC4 STC1 STC2 STIP1 STK10 STK17A STK4 STX11 SUPT16H SYNJ2 SYNPO TACC2 TAF4B TAF5L TANC1 TENM4 TENT5B TGFB2 THBS1 TIAM1 TICAM1 TIMP3 TINAGL1 TJP1 TLE1 TLN2 TMEM74 TMTC1 TMTC2 TNFAIP1 TNFAIP2 TNK1 TNPO1 TNS4 TP73 TPM4 TPR TRAF3 TRANK1 TSC22D2 TTC7A TTL UACA UBA6 UBAP2L UBE2QL1 UBQLN1 UGCG URB1 URB2 USP24 USP31 USP38 USP43 USP45 UTP20 UTRN VANGL1 VARS1 VASH2 VEGFC VGLL3 WDR1 WDR3 WNT7A XPO1 XPO6 YWHAG ZC3H18 ZDHHC14 ZDHHC3 ZFHX3 ZFP36 ZFP36L2 ZFPM1 ZNF365 ZNF704
Column: mmc5.xlsx-Table_S4-Unnamed_8
Caption: genes with FPKM >1 in at least one sample. Among ∼2,000 DE genes found (**Table S4**)  Table S4. Differential Expression Results for WT and AVL9- or DENND5A-KD Cells, Related to Figure 4

Genes (256): ABCE1 ABRACL ANAPC7 ANKRD13B ARF6 ARHGEF39 AUNIP AURKB BAK1 BATF3 BCL2L15 BIRC5 BLVRA BLVRB BORA BRCA1 BRIP1 CAP2 CCDC150 CCDC86 CCNB2 CCT4 CCT6A CDC16 CDC25C CDC7 CDK1 CDK4 CDKN3 CENPA CENPI CENPK CENPM CENPN CENPQ CENPU CENPW CEP152 CHEK2 CHORDC1 CHTF18 CKS2 CMSS1 COTL1 CTSE CWF19L1 CYP1A1 DBF4 DBR1 DDX55 DHODH DHRS9 DHTKD1 DNPH1 DOLPP1 DPH3 DTL DUS3L E2F2 EAF2 ECE2 EIF2S1 ELAC2 ELOVL4 EMC8 ENOPH1 ESCO2 ETV4 EXOSC8 FANCA FANCC FANCI FBL FBLN1 FKBP11 FOXRED1 GABBR2 GAR1 GAS2 GCAT GCLC GINS2 GMNN GNL3 GPAT3 GPSM2 GPX2 GTF2A2 GTPBP8 HAUS8 HEPH HJURP HMGB1 HMGB2 HMOX1 HNRNPA2B1 HNRNPD HNRNPH1 HR HUS1 ID3 IL13RA2 ILF2 ITGB1BP1 KCTD9 KIF18A KITLG KNSTRN KRT10 LGALS3 LIG1 LMCD1 LONRF3 LSM4 LSM5 LSM7 MAD2L1 MALL MANF MCM7 MED28 MIS18BP1 MPV17L2 MRPL35 MRPL46 MRPL51 MRPS10 MRPS12 MSH2 MTX1 MZT1 NCAPD2 NIFK NIP7 NLE1 NOB1 NOL7 NOP16 NRP2 NUDT1 NUF2 NUP35 NUP43 NXF1 ODC1 OIP5 OTUD6B OVOL1 PAK1IP1 PCNA PDSS1 PFDN4 PINX1 PIR PLK3 PNO1 POC1A POLE3 POLR1F POLR3F POLR3K POP1 POP5 PPA1 PPID PPIH PRELID3B PRIM2 PRMT5 PRPF4 PSMC3IP PTMA PUSL1 PWP1 RAD1 RAD54B RBM44 RBM8A RCC1 RFC2 RFC3 RFC4 RHEBL1 RMI2 RP9 RPA2 RPF2 RPL22L1 RRM1 RUVBL2 RWDD4 SAE1 SCGB1A1 SDAD1 SKA3 SLC11A1 SLC16A6 SLC19A2 SLC25A32 SLC25A5 SLC37A2 SNAPC2 SNRPD1 SNRPG SPC24 SPDL1 SRRT SRSF1 SRSF2 SRSF3 SRSF7 SRXN1 STIL STMN1 TAF9 TBCE TCERG1 TCF19 TCP1 TDG TFB1M TGFBI THOC1 THOP1 TIMM10 TIMM50 TIMM8A TIMM8B TIPIN TLCD1 TMEM183A TMEM40 TMEM41A TMPO TOPBP1 TRA2B TREML2 TROAP TRPT1 TSEN54 TXNL4A UBA2 UCHL1 UMPS USP39 VRK1 WDHD1 WDR36 WDR74 XRCC2 YWHAH ZFAND2A ZNF593 ZNF789 ZPR1 ZWINT
Column: mmc5.xlsx-Table_S4-Unnamed_9
Caption: genes with FPKM >1 in at least one sample. Among ∼2,000 DE genes found (**Table S4**)  Table S4. Differential Expression Results for WT and AVL9- or DENND5A-KD Cells, Related to Figure 4

Genes (340): AAMDC ABHD1 ABHD10 ACBD4 ACOT12 ACOT6 ACOT8 ADAM33 ADGRG3 AGR2 AKAP7 AKIRIN2 ALDH1A1 ALKBH6 ANGPTL6 ANKRD53 AP4M1 APBB3 APEH APOM AQP11 ARF5 ARG2 ARL3 ASIC3 ATP2A1 ATRAID ATXN7L2 B3GALNT1 BAD BGLAP BLOC1S1 BTD BTF3L4 BTN1A1 CA9 CACFD1 CAPN13 CARD19 CBY1 CCDC28A CD59 CDC26 CDK10 CDKN1B CDPF1 CENATAC CHMP2A CHPT1 CHRNE CHURC1 CIRBP CLDN16 CLK4 CMBL CMTM6 COA5 COL28A1 COL7A1 COMMD3 COMTD1 CORO6 CPLANE2 CPNE7 CPT1B CRACDL CREB3L4 CRYM CTNNB1 CTPS2 CYBA CYP27B1 DCTN3 DDIT3 DEF6 DEGS2 DGKQ DMTF1 DNAAF4 DNAJC15 DNAJC22 DNAJC30 DPCD DTX3 DYNC2LI1 EFCAB11 EFCAB12 EFCAB7 EFNA1 EGFL8 EIF4A2 ELMOD2 EPS8L1 EPS8L3 ERGIC3 ERLEC1 ETV1 FABP1 FAM193B FBXL15 FCSK FIS1 FPGT FUCA1 GALM GGH GLT8D1 GLTPD2 GNPTG GOLM2 GOLPH3L GRAMD1C GSTZ1 H2AJ HACD4 HARBI1 HARS2 HEMK1 HERPUD1 HIBADH HINT3 HOXA2 HOXB3 HOXC4 HOXC6 HOXD3 HSBP1 HSD17B6 HSD17B8 IAH1 ID3 IDNK IFT25 IFT52 IL18BP IQCK IRAK1BP1 ISOC2 ITM2B IZUMO1 KLHL17 KLHL3 KLHL7 KMT5C KRABD3 KRTCAP2 LACTB2 LDAH LENG8 LGALS4 LHPP LIN7B MAGT1 MAP3K12 MAPDA MAPK8IP3 MAU2 MEAK7 MED31 METTL22 MICU2 MIEN1 MMP23B MORN1 MRPL50 MTERF1 MYOZ1 NAPB NDUFA2 NDUFAF3 NEDD8 NEIL1 NEK7 NEU3 NME7 NMRK1 NR1H3 NRL NSMCE1 NT5C2 NUBPL NUDT12 OGT P2RX4 PACRGL PAQR5 PARP8 PCGF1 PDE7A PEMT PEX11B PEX3 PEX7 PHPT1 PHYHD1 PHYHIPL PIGH PIK3R1 PIPOX PKDCC PLEKHS1 PNISR PPIC PPIL6 PPM1M PPP1R14D PPP1R16A PPP1R3E PQBP1 PRDX4 PRKRA PRPF40B PTER PTS PXMP2 QRFP RASA2 RASIP1 RBP4 RCHY1 RCN3 REEP5 RFXANK RHBDL1 RHOC RHOT2 RIMKLB RNF123 RNF130 RNF5 RNLS ROMO1 RPAIN RPL10A RPL11 RPL15 RPL19 RPL35A RPL9 RPS11 RPS19 RPS3 RPS5 RPS7 RPS8 RWDD2B S100A13 S100A6 S100P SARAF SAYSD1 SDSL SEC61A2 SERF2 SETD9 SFI1 SGCE SIRAL1 SIRT3 SIRT7 SLC22A12 SLC25A27 SLC25A36 SLC25A42 SLC5A1 SLC5A9 SMDT1 SMIM20 SNAPIN SNN SNX2 SPATA6 SPATA6L SPP1 SSBP2 SSR4 ST7L STK11IP STOM STRIP2 STX19 SUGP2 SULF2 SULT4A1 SUMF2 SUPT4H1 SYNE4 SZT2 TASP1 TBC1D7 TCEANC TEN1 TGFBI THUMPD2 TINAG TM2D2 TM4SF5 TMEM134 TMEM150B TMEM151B TMEM208 TMEM216 TMEM218 TMEM253 TMEM53 TMEM60 TMEM67 TMTC4 TNFRSF6B TP53I11 TPPP TPPP3 TPT1 TRIB2 TRNAU1AP TSNARE1 TSPAN31 TXNDC16 UBL5 UFSP2 ULK4 UROS VPS28 VPS9D1 VSTM5 WBP1 WDR90 WSB1 XRCC3 YIPF1 YJU2B ZBED8 ZDHHC24 ZNF140 ZNF263 ZNF354B ZNF397 ZNF428 ZNF513 ZNF667
Column: mmc5.xlsx-Table_S4-Unnamed_10
Caption: genes with FPKM >1 in at least one sample. Among ∼2,000 DE genes found (**Table S4**)  Table S4. Differential Expression Results for WT and AVL9- or DENND5A-KD Cells, Related to Figure 4

Genes (314): ACOT11 ACP3 ADAMTS4 ADGRG1 AGRN AIF1L AKAP12 AMBRA1 APCDD1 APMAP APP ARHGEF25 ARRDC2 ARSA ATG13 ATG14 ATG2A ATP1A1 ATP8A1 ATP9A BACE1 BAZ2B BCAS1 BCORL1 BEND6 BICC1 BLTP1 BMAL2 BNIP3 BST2 CABP7 CACNB3 CALHM2 CAMK1D CD74 CEMIP2 CEND1 CEP19 CEP250 CHD2 CHD6 CHST4 CITED2 CLCN4 CLU COL4A1 COL4A2 CPEB4 CREB3L1 CREB5 CRIM1 CROCC CSPP1 CTDSP2 CTSH CTTNBP2 CUBN CUX1 CYBRD1 DBN1 DCDC2 DDAH2 DDX60 DENND2B DENND5A DEPDC7 DHRS11 DHX58 DIS3L2 DLL4 DNAJB4 DNAJB5 DUSP16 DYNC2H1 DYSF EGLN3 EPM2A ERBB4 FAM107A FAM110B FAM131B FAM13A FAM168A FAM8A1 FBXL20 FGFR2 FKBP14 FLRT3 FNDC3B FYN FZD4 GADD45G GAREM2 GBA1 GDF11 GFOD2 GLIS3 GNG7 GOLIM4 GPLD1 GPR137B GPR176 GTF3C1 GUCA2A HDAC6 HECW1 HNF1B HPCAL4 IFI44 IFI44L IFIT2 IFNLR1 IKZF2 IQCE IQSEC1 ISCA1 ITGA1 ITGB8 JAZF1 KALRN KANK1 KATNAL1 KAZN KDM5B KIAA0319L KIAA1958 KIDINS220 KIF13B KIF27 KLF11 LAMP2 LCAT LGALSL LIMD2 LIMK2 LRFN3 LRP1 LRP3 LRRC49 LTBP3 MAP3K1 MAP4K3 MAP4K5 MB21D2 MBTD1 MGAT3 MINDY2 MKS1 MPPE1 MTMR10 MX1 MYH14 MYH7B MYLIP MYO1D MYORG NAV1 NBEA NBR1 NCOA1 NCOA2 NFAT5 NFATC1 NFE2L1 NISCH NOP53 NPAS2 NR3C1 NRP1 NXPH3 NYAP1 OAS3 ORAI2 OSBPL1A OTX1 P2RY14 PALM PAPOLG PARD3B PARP15 PCDH7 PCGF2 PCMTD1 PCSK5 PDE1A PDE7B PDK3 PEX26 PFKL PITX1 PKD2 PLCXD1 PLEKHA2 PLEKHH1 PLEKHH2 PLPP3 POFUT4 PPCDC PPIP5K1 PPM1N PPP1R12B PPP2R5A PRRG1 PRSS8 PTGER4 PTPN14 PTPRJ PTPRS PXDC1 PYGL RAB11FIP4 RALGPS1 RASSF9 RCAN1 RELT RFX3 RIPOR2 RTP2 RUNDC3B RUNX1 RWDD2A SCARB2 SCMH1 SCNN1A SCRN2 SDC3 SECISBP2L SEMA4D SEMA5A SHROOM4 SLC16A12 SLC16A13 SLC26A1 SLC44A3 SLC6A6 SLIT2 SMAD3 SNX29 SOCS3 SORL1 SRD5A1 SSPN ST3GAL6 STEAP3 STXBP4 SUSD6 SYNE1 SYNE2 TACC1 TAPBP TBCK TCN2 TCP11L1 TDRP TENM4 TFCP2L1 TFEB TIGD5 TJP3 TLE3 TMEM164 TMEM184A TMEM200A TMEM64 TMEM74 TNIK TNK2 TNS1 TNS2 TPP1 TPST1 TRPC1 TSHZ1 TSPYL5 TWSG1 UBE2H UBE2L6 UBTD1 USP11 UVRAG VASN VCAN VEGFA VPS13B VWA1 WASL WBP2 WIPI1 WLS WNT2 WNT5B WNT9A XPR1 ZBTB20 ZBTB37 ZBTB4 ZBTB47 ZC3H6 ZER1 ZHX1 ZHX2 ZHX3 ZNF12 ZNF219 ZNF227 ZNF260 ZNF292 ZNF484 ZNF510 ZNF618 ZNF629 ZNF697 ZNF703 ZNF827
Column: mmc5.xlsx-Table_S4-Unnamed_11
Caption: genes with FPKM >1 in at least one sample. Among ∼2,000 DE genes found (**Table S4**)  Table S4. Differential Expression Results for WT and AVL9- or DENND5A-KD Cells, Related to Figure 4

Genes (1224): AAAS AARS1 ABCB10 ABCE1 ABHD10 ABHD2 ACACA ACD ACP1 ACTL6A AEN AFG2A AFMID AGPAT5 AHCTF1 AHI1 AK2 ALG10 ALMS1 AMD1 ANAPC1 ANKRA2 ANKRD17 ANLN ANP32E AP2B1 APOBEC3B ARHGAP11A ARHGAP19 ARID2 ARL13B ARL6IP1 ARL6IP6 ARRB2 ARRDC3 ASF1B ASPM ASXL1 ATAD2 ATAD3A ATAD3B ATAD5 ATF2 ATF4 ATF7IP ATP23 AURKA AURKB AZIN1 BARD1 BAZ1B BCAR3 BCL2L12 BCLAF1 BCS1L BIRC5 BIRC6 BLM BMPR1A BRCA1 BRCA2 BRD8 BRIP1 BRIX1 BTG1 BUB1 BUB1B BUB3 BYSL C18orf54 C1orf174 C2orf69 C4orf46 C5orf24 C5orf34 C9orf40 CACYBP CAD CAND1 CARHSP1 CASP2 CASP8AP2 CBX3 CBX5 CCDC14 CCDC15 CCDC150 CCDC18 CCDC34 CCDC77 CCHCR1 CCNA2 CCNB1 CCNB2 CCNE1 CCNF CCT5 CDC20 CDC25A CDC25B CDC25C CDC42EP4 CDC45 CDC6 CDC7 CDCA2 CDCA3 CDCA4 CDCA5 CDCA7 CDCA7L CDCA8 CDK1 CDK2 CDK4 CDK5RAP2 CDKAL1 CDKN2C CDKN2D CDKN3 CDR2 CDT1 CENPA CENPE CENPF CENPH CENPK CENPL CENPM CENPN CENPO CENPP CENPQ CENPW CEP135 CEP152 CEP192 CEP20 CEP55 CEP57 CEP57L1 CEP72 CEP78 CEP85 CEP97 CFLAR CHAF1A CHCHD3 CHEK1 CHEK2 CHRAC1 CHTF18 CIP2A CISD2 CIT CKAP2 CKAP2L CKAP5 CKLF CKS1B CKS2 CLIC4 CLN6 CLSPN CNEP1R1 CNOT1 CNOT12 CNOT9 CNTROB COQ7 CPAP CREBZF CSE1L CTCF CTDSPL2 CUL3 CWC27 CWF19L1 CYP51A1 DARS2 DBF4 DBF4B DBP DCAF1 DCAF15 DCAF16 DCK DCLRE1A DCLRE1B DCLRE1C DCP2 DCPS DDX10 DDX11 DDX20 DDX21 DDX39A DDX46 DEK DEPDC1 DEPDC1B DGCR8 DHFR DHTKD1 DHX15 DIAPH3 DLGAP5 DNA2 DNAJC9 DNMT1 DNMT3B DOLPP1 DPYSL2 DR1 DSCC1 DSN1 DTL DTYMK DUT DYRK1A DZIP3 E2F1 E2F2 E2F7 E2F8 EAF2 EBAG9 EBP ECT2 EFHC1 EHBP1 EIF2AK3 EIF3A EIF3B EIF4E EME1 EMG1 ENTR1 ERCC6L ERI1 ESCO2 ESPL1 ETV5 EWSR1 EXO1 EXOC4 EXOSC2 EXOSC3 EXOSC5 EXOSC8 EXOSC9 EZH2 FAAP24 FAF1 FAM110A FAM111A FAM111B FAM161A FAM76B FANCA FANCB FANCC FANCD2 FANCE FANCG FANCI FANCL FANCM FAR1 FASTKD4 FBXL20 FBXO4 FBXO5 FEN1 FIGN FIGNL1 FIRRM FKBP5 FKBP7 FKBPL FN3KRP FNBP4 FOXM1 FOXRED1 FRAT2 FUS FYRD1 FZR1 G2E3 G3BP1 GABPB1 GABPB2 GADD45A GART GAS2L3 GATAD2A GEN1 GGCT GGH GINS1 GINS2 GINS3 GINS4 GMNN GNL3 GPATCH4 GPD2 GPR137C GPR180 GPR19 GPSM2 GRK6 GRPEL2 GRWD1 GSTCD GTF3C2 GTPBP2 GTPBP3 GTSE1 H1-2 H1-3 H1-5 H2AC11 H2AC12 H2AC13 H2AC14 H2AC15 H2AC16 H2AC17 H2AC20 H2AC21 H2AC25 H2AC4 H2AC6 H2AC7 H2AC8 H2AX H2AZ1 H2AZ2 H2BC13 H2BC14 H2BC17 H2BC21 H2BC9 H3C10 H3C12 H3C13 H3C15 H3C2 H3C3 H3C4 H3C7 H3C8 H4C1 H4C13 H4C3 H4C4 H4C5 H4C8 H4C9 HADH HASPIN HAT1 HAUS1 HAUS2 HAUS3 HAUS4 HAUS5 HAUS6 HAUS7 HAUS8 HCFC1 HDGF HEATR1 HELLS HINT3 HIRIP3 HJURP HLTF HMBS HMGB1 HMGB2 HMGB3 HMGN2 HMGXB4 HMMR HNRNPA0 HNRNPA1 HNRNPA2B1 HNRNPA3 HNRNPAB HNRNPD HNRNPF HNRNPH1 HNRNPH3 HNRNPR HNRNPU HROB HS2ST1 HSP90AA1 HSPA8 HSPA9 HSPD1 HSPE1 HYLS1 IFIH1 IFNAR1 IFRD1 IFRD2 IFT25 IFT80 ILF3 INCENP ING1 INTS7 IPO11 IQCB1 IQGAP3 ITGB3BP JADE1 JPT1 JUND KATNA1 KCTD9 KDM1A KHDRBS1 KHK KHSRP KIF11 KIF14 KIF15 KIF18A KIF18B KIF20A KIF20B KIF22 KIF23 KIF24 KIF2A KIF2C KIF4A KIFC1 KLHDC4 KLHL23 KMT5A KNL1 KNTC1 KPNA2 KPNA3 KPNB1 L3MBTL2 LARP7 LAS1L LBR LCMT2 LCORL LDAH LDLR LIAS LIN52 LIN54 LIN9 LMNB1 LNPK LONP1 LRR1 LRRC45 LRRCC1 LSM3 LSM4 LSM5 LYRM7 MACIR MAD2L1 MAGOHB MAP3K20 MARCKS MASTL MAT2A MAZ MCM10 MCM2 MCM3 MCM4 MCM5 MCM6 MCM7 MCM8 MDC1 MED30 MEIS2 MELK METTL16 METTL2B METTL4 MIIP MIS12 MIS18A MIS18BP1 MKI67 MMS22L MND1 MNS1 MPHOSPH9 MRE11 MRPL17 MRPL3 MRPS18B MRTO4 MSH2 MSH3 MSH6 MTBP MTF2 MTHFD1 MTRFR MUTYH MXD3 MYADM MYBL1 MYBL2 MYC MYO19 MZT1 NAA15 NAP1L1 NAPEPLD NASP NCAPD2 NCAPD3 NCAPG NCAPG2 NCAPH NCAPH2 NCBP1 NCOA5 NDC1 NDC80 NEDD1 NEIL3 NEK2 NEMP1 NET1 NF2 NFATC2IP NIF3L1 NIPBL NOC3L NOLC1 NOP58 NOTCH2 NPAT NRGN NSD2 NSMCE4A NTAQ1 NUCKS1 NUDC NUDCD2 NUDT1 NUF2 NUFIP2 NUP107 NUP153 NUP155 NUP160 NUP205 NUP35 NUP43 NUP50 NUP54 NUP58 NUP62 NUP85 NUP88 NUP93 NUP98 NUSAP1 NXT1 OBI1 ODF2 OIP5 OPA1 ORC1 ORC2 ORC3 ORC6 OXNAD1 PAFAH1B3 PAICS PALB2 PARP2 PASK PATL1 PBK PBRM1 PBX3 PCF11 PCLAF PCNA PCNT PDS5B PEX3 PFAS PGAP2 PGP PHF19 PHTF2 PIF1 PIGA PIGK PIGW PIM1 PIMREG PKMYT1 PKNOX1 PKP4 PLK1 PLK4 PLSCR1 PMAIP1 PMF1 PNN PNRC2 POC1A POC5 POLA1 POLA2 POLD1 POLD2 POLD3 POLE POLE2 POLE3 POLQ POLR1E POLR1F POLR3K POP7 POU2F1 PPAN-P2RY11 PPAT PPIH PPP1R10 PPP3CB PPP3R1 PRC1 PRIM1 PRIM2 PRKAA1 PRKDC PRPF4 PRR11 PSIP1 PSMC3IP PSMD8 PSMD9 PSME1 PSME2 PSME3 PSMF1 PSMG2 PSRC1 PTBP1 PTBP2 PTEN PTGES3 PTP4A1 PTPN11 PTPN6 PTPRC PTTG1 PTTG2 PYCR3 PYHIN1 R3HDM1 RAB11A RAB11FIP3 RAB11FIP4 RAB1A RAB35 RAB6C RAB8A RABGAP1 RACGAP1 RAD1 RAD17 RAD18 RAD21 RAD21L1 RAD23A RAD23B RAD50 RAD51 RAD51AP1 RAD51B RAD51C RAD51D RAD54B RAD54L RAD9A RAD9B RAE1 RALA RALB RAN RANBP1 RANBP2 RANGAP1 RAPGEF6 RASA1 RASSF1 RASSF2 RASSF4 RB1 RB1CC1 RBBP4 RBBP6 RBBP8 RBL1 RBL2 RBM38 RBM7 RBM8A RCBTB1 RCC1 RCC2 RDM1 RDX REC8 RECQL4 RECQL5 REEP3 REEP4 RFC1 RFC2 RFC3 RFC4 RFC5 RFT1 RFWD3 RGS14 RGS2 RHEB RHOA RHOB RHOC RHOU RIF1 RINT1 RMI1 RMI2 RMND1 RNASEH2A RNASEH2B RNF2 RNF212 RNF26 RNF8 RNPC3 RNPS1 ROCK2 ROPN1B RPA1 RPA2 RPA3 RPA4 RPIA RPL22L1 RPL39L RPRM RPS27 RPS27A RPS27L RPS3 RPS6 RPS6KA1 RPS6KA3 RPS6KA5 RPS6KB1 RPTOR RRAGA RRAGB RRAGC RRAGD RRM1 RRM2 RRP9 RRS1 RSBN1 RSPH1 RSRC1 RTEL1 RTKN2 RTTN RUNX1 RUVBL1 SAAL1 SAC3D1 SACK1D SAE1 SAP30 SART1 SASS6 SAXO6 SBDS SCLT1 SDCCAG8 SEC13 SEC14L1 SEC22C SEH1L SENP1 SENP5 SEPTIN1 SEPTIN10 SEPTIN11 SEPTIN12 SEPTIN14 SEPTIN3 SEPTIN4 SEPTIN5 SEPTIN6 SEPTIN7 SEPTIN8 SERTAD3 SESN1 SETDB2 SETMAR SF3B3 SFI1 SFN SFPQ SGO1 SGO2 SGSM3 SHCBP1 SHMT2 SIAH1 SIAH2 SIK1 SIN3A SIRT2 SIRT7 SIVA1 SKA1 SKA2 SKA3 SKIL SKP1 SKP2 SLBP SLC16A1 SLC1A4 SLC1A5 SLC25A19 SLC25A36 SLC25A40 SLC26A8 SLC29A1 SLC2A8 SLC38A1 SLC39A5 SLC3A2 SLF1 SLF2 SLFN11 SMAD3 SMARCA4 SMARCA5 SMARCAD1 SMARCB1 SMARCC1 SMC1A SMC1B SMC2 SMC3 SMC4 SMC5 SMC6 SMCHD1 SMNDC1 SMPD3 SMPD4 SNRNP25 SNRNP40 SNRPA SNRPB SNRPD1 SNX18 SNX33 SNX9 SON SOX11 SOX2 SOX4 SP1 SP4 SPAG5 SPAG9 SPAST SPATA22 SPATS2 SPC24 SPC25 SPDYA SPDYC SPECC1L SPICE1 SPIN1 SPIN2A SPIN2B SPIRE1 SPIRE2 SPO11 SPRY1 SPRY2 SPTBN1 SRC SRRM1 SRSF1 SRSF10 SRSF2 SRSF3 SRSF7 SS18 SSBP2 SSNA1 SSRP1 STAG1 STAG2 STAG3 STAMBP STARD9 STAT1 STEAP3 STIL STIP1 STK10 STK11 STK17B STK24 STMN1 STOX1 STRA8 STRADA STRADB SUGT1 SUN1 SUN2 SUPT16H SUPT5H SUV39H1 SUV39H2 SUZ12 SYCE1 SYCE1L SYCE2 SYCE3 SYCP1 SYCP2 SYCP3 SYF2 SYNCRIP TACC1 TACC3 TADA3 TAF1 TAF1A TAF1L TAF2 TAF5 TAOK1 TAOK2 TAOK3 TARS1 TCEA1 TCERG1 TCF19 TCF7L2 TCOF1 TCP1 TCTN2 TDP1 TDRD1 TDRD12 TDRD9 TDRKH TEDC1 TEDC2 TERF1 TERF2 TET2 TEX11 TEX12 TEX14 TEX15 TEX19 TFAP4 TFDP1 TFDP2 TFDP3 TGFB1 TGFB2 TGFBR1 THAP1 THAP12 THAP5 THBS1 THEM4 THOC1 THRAP3 TIMELESS TIPIN TIPRL TK1 TLK1 TLK2 TMEM109 TMEM138 TMEM18 TMEM209 TMEM39B TMEM97 TMPO TMPRSS11A TMX1 TNKS TNPO2 TNPO3 TOB2 TOE1 TOMM40 TONSL TOP1 TOP2A TOP2B TOP3A TOPBP1 TOR1AIP1 TP53 TP53BP1 TP53BP2 TP53INP1 TP63 TP73 TPD52L1 TPR TPX2 TRA2B TRAIP TRIAP1 TRIM21 TRIM37 TRIM45 TRIM59 TRIM71 TRIOBP TRIP13 TRNP1 TROAP TSC1 TSC2 TSEN15 TSG101 TSPYL2 TTC19 TTC28 TTF1 TTF2 TTI1 TTK TTLL4 TTN TTYH1 TUBA1A TUBA1C TUBA4A TUBB TUBB1 TUBB3 TUBB4A TUBB4B TUBD1 TUBE1 TUBG1 TUBGCP2 TUBGCP3 TUBGCP4 TUBGCP5 TUBGCP6 TUSC2 TXLNG TXNDC12 TXNIP TXNL4A TXNL4B TYMS UACA UBA3 UBA52 UBB UBC UBE2B UBE2C UBE2D1 UBE2D3 UBE2E1 UBE2I UBE2L3 UBE2R2 UBE2S UBE2T UBR2 UBR7 UCHL5 UHMK1 UHRF1 UHRF2 UIMC1 UNG UPF1 URGCP USH1C USP1 USP16 USP17L2 USP2 USP22 USP28 USP3 USP33 USP37 USP39 USP44 USP53 USP8 USP9X UTP14C UTP15 UTP4 UVRAG VASH1 VCPIP1 VPS26C VPS4A VPS4B VRK1 WAC WAPL WASL WBP11 WBP2NL WDHD1 WDR4 WDR43 WDR46 WDR6 WDR62 WDR76 WDR81 WEE1 WEE2 WNT10B WNT9A WRAP53 WRN WTAP XIAP XPC XPO1 XRCC1 XRCC2 XRCC3 XRCC4 XTBD1 YEATS4 YWHAE YWHAG ZBTB49 ZC3HC1 ZFHX3 ZFP42 ZFYVE19 ZFYVE26 ZMYM1 ZMYND11 ZMYND19 ZNF100 ZNF107 ZNF138 ZNF146 ZNF16 ZNF184 ZNF207 ZNF24 ZNF267 ZNF268 ZNF273 ZNF318 ZNF365 ZNF367 ZNF385A ZNF45 ZNF473 ZNF503 ZNF518A ZNF530 ZNF551 ZNF587 ZNF680 ZNF684 ZNF695 ZNF714 ZNF724 ZNF830 ZNF85 ZNF92 ZNFX1 ZNRD2 ZPR1 ZRANB3 ZW10 ZWILCH
Column: mmc5.xlsx-Table_S4-Table_S4B_Gene_sets_for_enrichment_analysis_related_to_Figure_4B_and_4D
Caption: genes with FPKM >1 in at least one sample. Among ∼2,000 DE genes found (**Table S4**)  Table S4. Differential Expression Results for WT and AVL9- or DENND5A-KD Cells, Related to Figure 4

Genes (918): AAAS ABCB1 ABL1 ABRAXAS1 ABRAXAS2 ACTR1A ACTR2 ACTR3 ACTR8 ACVR1 ACVR1B ADCY3 AHCTF1 AHR AJUBA AK1 AKAP8 AKAP8L AKAP9 ALKBH4 ALMS1 ANAPC1 ANAPC10 ANAPC11 ANAPC13 ANAPC15 ANAPC16 ANAPC2 ANAPC4 ANAPC5 ANAPC7 ANK3 ANKLE2 ANLN ANXA11 APBB1 APBB2 APC APEX2 APPL1 APPL2 ARAP1 ARF6 ARHGEF10 ARHGEF11 ARHGEF2 ARID3A ARL2 ARL3 ARL8A ARL8B ARPP19 ASPM ASZ1 ATF2 ATM ATR ATRIP AUNIP AURKA AURKB AURKC AVPI1 AZI2 B9D2 BABAM1 BABAM2 BACH1 BAG6 BANF1 BANP BARD1 BAX BBS4 BCAT1 BCCIP BCL2L1 BCL2L11 BECN1 BEX2 BIN3 BIRC2 BIRC3 BIRC5 BIRC6 BIRC7 BLCAP BLM BOD1 BOD1L2 BOLL BORA BRCA1 BRCA2 BRCC3 BRD4 BRD7 BRDT BRINP2 BRINP3 BRIP1 BRSK1 BRSK2 BTG2 BTG4 BTRC BUB1 BUB1B BUB3 C2CD3 CAB39 CAB39L CABLES1 CABLES2 CACUL1 CALM1 CALM2 CALM3 CALR CAMK1 CAMK2A CAMK2D CAMK2G CAPN3 CARM1 CASP2 CASP8AP2 CATSPERZ CCAR1 CCAR2 CCDC124 CCNA1 CCNA2 CCNB1 CCNB1IP1 CCNB2 CCNB3 CCND1 CCND2 CCND3 CCNDBP1 CCNE1 CCNE2 CCNF CCNG1 CCNG2 CCNH CCNK CCNO CCNT1 CCNT2 CCNY CCP110 CCPG1 CCSAP CD2AP CDC123 CDC14A CDC14B CDC16 CDC20 CDC23 CDC25A CDC25B CDC25C CDC26 CDC27 CDC34 CDC45 CDC5L CDC6 CDC7 CDC73 CDCA2 CDCA3 CDCA5 CDCA8 CDH13 CDK1 CDK11A CDK11B CDK14 CDK2 CDK20 CDK2AP1 CDK3 CDK4 CDK5 CDK5RAP2 CDK5RAP3 CDK6 CDK7 CDKN1A CDKN1B CDKN1C CDKN2A CDKN2B CDKN2C CDKN2D CDKN3 CDT1 CECR2 CENPA CENPC CENPE CENPF CENPH CENPI CENPK CENPL CENPM CENPN CENPO CENPP CENPQ CENPT CENPU CENPV CENPW CEP120 CEP126 CEP135 CEP152 CEP164 CEP192 CEP250 CEP290 CEP41 CEP43 CEP55 CEP57 CEP57L1 CEP63 CEP70 CEP72 CEP76 CEP78 CETN1 CETN2 CETN3 CGREF1 CGRRF1 CHAF1A CHAF1B CHAMP1 CHD3 CHD4 CHEK1 CHEK2 CHFR CHMP1A CHMP1B CHMP2A CHMP2B CHMP3 CHMP4A CHMP4B CHMP4C CHMP5 CHMP6 CHMP7 CHTF18 CHTF8 CIB1 CINP CIT CKAP2 CKAP5 CKS1B CKS2 CLASP1 CLASP2 CLIP1 CLOCK CLSPN CLTC CLTCL1 CNOT1 CNOT10 CNOT11 CNOT2 CNOT3 CNOT4 CNOT6 CNOT6L CNOT7 CNOT8 CNTD1 CNTRL CNTROB CPAP CRADD CREBL2 CRLF3 CROCC CSNK1A1 CSNK1D CSNK1E CSNK2A1 CSNK2A2 CTCFL CTDNEP1 CTDP1 CTNNB1 CUL1 CUL2 CUL3 CUL4A CUL4B CUL5 CUL7 CUZD1 CXCL8 CYLD CYP26B1 CYP27B1 DAB2IP DAPK3 DAZL DBF4 DBF4B DCLRE1A DCLRE1B DCTN1 DCTN2 DCTN3 DDIAS DDIT3 DDX11 DDX4 DEUP1 DGKZ DHCR24 DHFR DIAPH2 DIS3L2 DIXDC1 DLG1 DLGAP5 DMC1 DMRTC2 DMTF1 DNA2 DNM2 DNMT3A DPEP3 DSCC1 DSN1 DST DTL DTYMK DUSP1 DYNC1H1 DYNC1I2 DYNC1LI1 DYNLL1 DYNLT1 DYNLT3 E2F1 E2F2 E2F3 E2F4 E2F6 E2F7 E2F8 E4F1 ECRG4 ECT2 EGFL6 EID1 EIF2AK4 EIF4E EIF4EBP1 EIF4G2 EMD EML1 EML4 ENSA EP300 EPS8 ERBIN ERCC4 ERCC6L EREG ERF ERH ERN1 ESCO1 ESCO2 ESPL1 EVI5 EXD1 EXO1 EYA1 EZH2 EZR FAM32A FANCA FANCD2 FANCG FANCI FANCM FAP FBXL15 FBXL7 FBXO31 FBXO43 FBXO5 FBXO6 FBXW11 FBXW5 FBXW7 FER FGF10 FIGN FKBP6 FLNA FMN2 FOXM1 FOXN3 FOXO4 FSD1 FZR1 GADD45A GADD45GIP1 GAK GAS1 GAS2 GAS2L1 GAS2L2 GAS2L3 GAS6 GAS7 GEM GFI1 GIGYF2 GINS1 GINS2 GML GMNC GMNN GNAI1 GNAI2 GNAI3 GOLGA2 GORASP1 GPER1 GPR132 GPS1 GPS2 GPSM2 GSK3B GSPT1 GSPT2 GTPBP8 GTSE1 H1-8 H2AX HACE1 HASPIN HAUS1 HAUS2 HAUS3 HAUS4 HAUS5 HAUS6 HAUS7 HAUS8 HBP1 HCFC1 HDAC3 HDAC8 HELLS HEPACAM HEPACAM2 HFM1 HGF HINFP HJURP HMG20B HMGA2 HMMR HORMAD1 HORMAD2 HRAS HSF1 HSP90AA1 HSPA2 HTT HUS1 HUS1B ID2 ID4 IFNG IFNW1 IKZF1 IL12A IL12B ILK INCENP ING1 ING2 ING4 INHA INHBA INO80 INSM1 INTS13 INTS3 INTS7 IQGAP3 IRF1 IRF6 IST1 ITGB1 ITGB3BP JAG2 JMY JTB KASH5 KAT2B KATNA1 KATNB1 KCTD11 KDM8 KHDRBS1 KIAA0753 KIF11 KIF13A KIF14 KIF15 KIF18A KIF18B KIF20A KIF20B KIF22 KIF23 KIF25 KIF2A KIF2B KIF2C KIF3B KIF4A KIF4B KIFC1 KIZ KLF11 KLHDC3 KLHL13 KLHL21 KLHL22 KLHL42 KLHL9 KLK10 KLLN KMT2E KNL1 KNSTRN KNTC1 KPNB1 KRT18 LAMTOR1 LAMTOR2 LAMTOR3 LAMTOR4 LAMTOR5 LATS1 LATS2 LFNG LIG1 LIG3 LIG4 LIN37 LIN52 LIN54 LIN9 LLGL1 LLGL2 LMLN LMNA LPIN1 LRRCC1 LZTS1 LZTS2 M1AP MACF1 MAD1L1 MAD2L1 MAD2L1BP MAD2L2 MAEA MAEL MAGI2 MAJIN MAP10 MAP2K1 MAP2K6 MAP3K8 MAP4 MAP9 MAPK1 MAPK12 MAPK13 MAPK14 MAPK3 MAPK4 MAPK6 MAPK7 MAPKAPK2 MAPRE1 MAPRE2 MAPRE3 MARF1 MARK4 MARVELD1 MASTL MAU2 MCIDAS MCM10 MCM2 MCM3 MCM4 MCM5 MCM6 MCM7 MCM8 MCMBP MCPH1 MCTS1 MDC1 MDM2 MDM4 MEI1 MEIOB MELK MEN1 MFN2 MIS12 MIS18A MIS18BP1 MISP MITD1 MKI67 MLF1 MLH1 MLH3 MLST8 MNAT1 MND1 MNS1 MOS MOV10L1 MPLKIP MRE11 MRPL41 MSH2 MSH3 MSH4 MSH5 MSH6 MTBP MTOR MUC1 MYBL2 MYC MYH10 MYH9 MYOG NAA50 NABP1 NABP2 NAE1 NASP NBN NCAPD2 NCAPD3 NCAPG NCAPG2 NCAPH NCOR1 NDC80 NDE1 NDEL1 NEDD1 NEDD9 NEK1 NEK11 NEK2 NEK3 NEK4 NEK6 NEK7 NEK9 NES NINL NIPBL NKX3-1 NLRC4 NOLC1 NOTCH2 NOX5 NPAT NPM1 NR2C2 NSL1 NSMCE2 NSUN2 NTMT1 NUDC NUF2 NUMA1 NUP107 NUP133 NUP153 NUP155 NUP160 NUP188 NUP205 NUP210 NUP214 NUP35 NUP37 NUP42 NUP43 NUP50 NUP54 NUP58 NUP62 NUP85 NUP88 NUP93 NUP98 NUSAP1 ODF2 OFD1 OIP5 OPTN ORC1 ORC2 ORC3 ORC4 ORC5 ORC6 OSGIN2 OVOL1 P3H4 PA2G4 PAFAH1B1 PAK1 PAK2 PAK3 PAK4 PAK5 PAK6 PARD3 PARD3B PARD6A PARD6B PARD6G PAX6 PBK PBRM1 PCBP4 PCM1 PCNA PCNP PCNT PDCD2L PDCD6IP PDS5A PDS5B PEA15 PELO PFDN1 PHB2 PHF13 PHF8 PHGDH PHLDA1 PIBF1 PIDD1 PIK3C3 PIM1 PIM2 PIM3 PIMREG PIN1 PINX1 PIWIL1 PIWIL2 PIWIL3 PIWIL4 PKD1 PKD2 PKMYT1 PKN2 PLAGL1 PLCB1 PLD6 PLK1 PLK2 PLK3 PLK4 PLK5 PMF1 PML PNPT1 POC5 POGZ POLA1 POLA2 POLE POLE2 POM121 POM121C PPAT PPM1A PPM1D PPM1G PPP1CA PPP1CB PPP1CC PPP1R12A PPP1R12B PPP1R15A PPP1R1C PPP1R9B PPP2CA PPP2R1A PPP2R2A PPP2R2D PPP2R3B PPP2R5C PPP3CA PPP5C PPP6C PRC1 PRCC PRDM5 PRDM9 PRIM1 PRIM2 PRKAA1 PRKAA2 PRKAB1 PRKAB2 PRKACA PRKAG1 PRKAG2 PRKAG3 PRKAR1A PRKAR2B PRKCA PRKCB PRKCD PRKCE PRKDC PRMT1 PRNP PRPF19 PRPF40A PRR5 PSMA1 PSMA2 PSMA3 PSMA4 PSMA5 PSMA6 PSMA7 PSMB1 PSMB10 PSMB2 PSMB3 PSMB4 PSMB5 PSMB6 PSMB7 PSMB8 PSMB9 PSMC1 PSMC2 PSMC3 PSMC3IP PSMC4 PSMC5 PSMC6 PSMD1 PSMD10 PSMD11 PSMD12 PSMD13 PSMD14 PSMD2 PSMD3 PSMD4 PSMD5 PSMD6 PSMD7 PTPA RACK1 REC114 RGCC RHNO1 RIDA SACK1D SCIMP SPDL1 SPOUT1 STK26 SYNE4 TENT4A TENT4B TERB1 TERB2 TICRR TMEM250 TOP6BL WASHC5
Column: mmc5.xlsx-Table_S4-Unnamed_14
Caption: genes with FPKM >1 in at least one sample. Among ∼2,000 DE genes found (**Table S4**)  Table S4. Differential Expression Results for WT and AVL9- or DENND5A-KD Cells, Related to Figure 4

Paper: PMC7567049 (part 4 of 8)
